Paper: PMC12512842
Source: Rummagene, which extracts columns of genes from supplementary tables. Genes are given as human symbols even where the study used another organism, and not in the table's order.

Column: 12938_2025_Article_1445.nxml-Table_1-Targets; 12938_2025_Article_1445.nxml-Table_3-Gene_name
Genes (10): ESR1 EGFR TLR4 AKT1 SRC VEGFA IL2 HSP90AA1 ALB STAT3
